Source: Rummagene, which extracts columns of genes from supplementary tables. Genes are given as human symbols even where the study used another organism, and not in the table's order.

Genes (109): ACE, ACHE, ADORA1, ADRA1A, ADRA1B, ADRA1D, ADRA2A, ADRA2B, ADRA2C, ADRB1, ADRB2, AGTR1, AGTR2, AOC1, AOC3, AQP1, AR, ASIC1, ASIC2, ATP1A1, ATP1A2, ATP1A3, AVPR1A, AVPR2, BDKRB1, CA1, CA12, CA14, CA2, CA3, CA4, CA7, CA9, CFTR, CYP11B2, CYP17A1, EDN1, EDNRA, EDNRB, EGFR, F2, FXYD2, GJA1, GPR35, GSTP1, HBA1, HBB, HCN2, HIF1A, IL2, KCNH2, KCNJ11, KCNJ2, KCNJ4, KCNJ8, KCNMA1, LEF1, LTA4H, MME, MMP2, MMP9, MT-CO1, NDUFC2, NFATC1, NFKB1, NOX1, NPPB, NPR1, NPR2, NPR3, NR1I2, NR3C1, NR3C2, P4HA1, PDE3A, PDE3B, PDE4B, PGR, PLAU, PPARG, PTK6, REN, RET, SCNN1A, SCNN1B, SCNN1D, SCNN1G, SELE, SELP, SERPINC1, SFRP4, SHBG, SLC12A1, SLC12A2, SLC12A3, SLC12A4, SLC12A5, SLC18A2, SLC6A2, SLC6A3, SLC6A4, SLC9A1, TEK, TFPI, TNF, TNNC1, VCAM1, VEGFA, XDH
Column: peerj-08-10107-s003.xlsx-Sheet1-Unnamed_1
Caption: and eliminate redundant entries, leaving a final dataset of 292 targets associated with HF (**Table S3**)  HF associated genes  Click here for additional data file

Genes (287): ABCA1, ABCC6, ABCC9, ACE, ACHE, ACTC1, ACTN2, ADORA1, ADRA1A, ADRA1B, ADRA1D, ADRA2A, ADRA2B, ADRA2C, ADRB1, ADRB2, AGT, AGTR1, AGTR2, ALPK3, ANKRD1, AOC1, AOC3, APLN, APLNR, APOA1, AQP1, AR, ASIC1, ASIC2, ATP1A1, ATP1A2, ATP1A3, ATP2A2, ATP8B1, AVPR1A, AVPR2, BAG3, BBC3, BDKRB1, BMPR2, CA1, CA12, CA14, CA2, CA3, CA4, CA7, CA9, CAMK2A, CAMK2D, CASP3, CCL2, CD36, CD40LG, CDH13, CDK5RAP3, CDK9, CELF1, CFTR, CMA1, CNOT3, CR1, CR2, CRIP1, CRYAB, CSRP3, CTF1, CYP11B2, CYP17A1, DAG1, DES, DICER1, DMD, DSG2, DSP, E2F3, EDN1, EDNRA, EDNRB, EGFR, ENPP1, EPHX2, ERBB2, ERN1, EYA4, F2, FABP3, FKBP1B, FKTN, FLNA, FLNC, FOXC1, FOXO1, FOXP3, FXYD2, GET1, GJA1, GLA, GLB1, GNAQ, GPR35, GPX1, GRK2, GRK5, GSTP1, HAMP, HAND1, HAND2, HBA1, HBB, HCN2, HDAC3, HEG1, HIF1A, HOPX, HPGD, HRAS, HSD11B2, IDUA, IFNG, IGF1R, IGHMBP2, IL17A, IL2, IL6ST, ILK, IMMT, ITGB1BP2, JPH2, KCNH2, KCNJ11, KCNJ2, KCNJ4, KCNJ8, KCNMA1, KLF2, LAMA4, LAMP2, LBH, LDB3, LEF1, LIG3, LMNA, LRRC10, LTA4H, MAP3K5, MED1, MME, MMP2, MMP9, MT-ATP6, MT-ATP8, MT-CO1, MYBPC3, MYH6, MYH7, MYL3, MYLK3, NDUFB11, NDUFC2, NEXN, NFATC1, NFKB1, NKX2-5, NNMT, NOX1, NPPB, NPR1, NPR2, NPR3, NR1I2, NR3C1, NR3C2, NRAP, NRG1, OMA1, OPA1, P4HA1, PAX3, PCDH7, PDCD1, PDE3A, PDE3B, PDE4B, PDPK1, PGR, PIK3CG, PLAU, PLN, PNPLA2, PPARD, PPARG, PPARGC1A, PPM1K, PPP1CA, PPP3CA, PRDM16, PRKCA, PSEN1, PSEN2, PTK6, PTPN11, PVALB, RAF1, RBM15, RBM20, REN, RET, RICTOR, RTTN, RXRA, RYR2, SAV1, SCN5A, SCNN1A, SCNN1B, SCNN1D, SCNN1G, SELE, SELENON, SELP, SERPINC1, SFRP4, SGCD, SH3RF2, SHBG, SHOC2, SIRT7, SLC12A1, SLC12A2, SLC12A3, SLC12A4, SLC12A5, SLC18A2, SLC18A3, SLC22A5, SLC25A37, SLC4A4, SLC6A2, SLC6A3, SLC6A4, SLC8A1, SLC8B1, SLC9A1, SLN, SMAD1, SMAD9, SPRY1, SRF, STAT3, SUMO1, TAB2, TBX20, TCAP, TEK, TFAM, TFPI, TICAM1, TK2, TLR9, TMPO, TNF, TNFRSF11B, TNFSF12, TNNC1, TNNI3, TNNT2, TP53, TPM1, TRIM63, TRPC6, TTN, TTR, UMOD, UTS2, UTS2R, VCAM1, VCL, VEGFA, XBP1, XDH, XRCC1, YAP1, YME1L1, ZC3H12A, ZFPM2
Column: peerj-08-10107-s003.xlsx-Sheet1-Unnamed_3
Caption: and eliminate redundant entries, leaving a final dataset of 292 targets associated with HF (**Table S3**)  HF associated genes  Click here for additional data file

Genes (412): ABCC6, ACACB, ACE, ACSL4, ACTA1, ACTC1, ACTN2, ADCY2, ADCY5, ADRB1, AGT, AGTR1, AGTR2, AKR1C1, AKR1C2, AKR1C3, AKR1D1, ALDH2, ALOX5, ANKRD1, ANXA1, ANXA5, AOC3, APCS, APLN, APOA1, AQP1, AR, ARF1, ASIC2, ATP1A2, ATP1A3, ATP2A2, ATP5F1A, ATP5F1B, ATP5F1C, ATP8B1, BAG3, BDKRB1, BMPR2, CA12, CA14, CA2, CA3, CA4, CA7, CA9, CACNA1A, CACNA1B, CACNA1C, CACNA1D, CACNA1F, CACNA1G, CACNA1H, CACNA1I, CACNA1S, CACNA2D1, CACNA2D2, CACNA2D3, CACNB1, CACNB2, CACNB3, CACNG1, CAMK2A, CAMK2D, CASP3, CCKAR, CD1D, CD36, CD40LG, CDA, CDH13, CDK9, CEL, CELF1, CES1, CLCN2, CMA1, CNR1, CNR2, COMT, COX5A, COX5B, COX6A2, COX6B1, COX6C, COX7A1, COX7B, COX7C, COX8A, CR1, CR2, CRIP1, CRYAB, CSRP3, CTF1, CYC1, CYP11B2, CYP17A1, CYP19A1, CYP1A1, CYP27B1, CYP2B6, CYP2C8, CYP2C9, CYTH2, DAG1, DES, DGKA, DICER1, DLAT, DMD, DSG2, DSP, E2F3, EDN1, EDNRA, EDNRB, EGFR, ERBB2, ERN1, ESR1, ESR2, ESRRA, ESRRG, EYA4, FABP3, FABP6, FECH, FGF1, FGF2, FGF4, FKBP1A, FKBP1B, FKTN, FLNA, FLNC, FOXC1, FOXO1, FOXP3, FXYD2, G6PD, GABRA1, GABRA2, GABRA3, GABRA4, GABRA5, GABRA6, GABRB1, GABRB2, GABRB3, GABRD, GABRE, GABRG1, GABRG2, GABRP, GABRQ, GABRR1, GAPDHS, GLA, GLB1, GLRA2, GLRA3, GNAQ, GNAS, GRIN1, GRIN2A, GRIN2C, GRIN2D, GRIN3A, GRIN3B, GRK2, GRK5, GSR, HAND1, HAND2, HBA1, HBB, HDAC2, HDAC3, HEG1, HIF1A, HMGCR, HS3ST3A1, HSD11B1, HSD17B1, HSD17B11, HSD3B1, HSD3B2, HSP90AB1, HSP90B1, IDUA, IGHMBP2, IL17A, IL1B, IL6ST, ILK, IMMT, IMPDH1, IMPDH2, ITGAL, ITGB1BP2, ITGB2, JPH2, KCNJ2, KCNJ4, KCNMA1, KLF2, LAMA4, LAMP2, LDB3, LEF1, LMNA, LPL, LRRC10, MAP3K5, MAPK1, MED1, METAP1, METAP2, MME, MT-ATP6, MT-ATP8, MT-CO1, MT-CO2, MT-CO3, MT-CYB, MTOR, MTTP, MYBPC3, MYH6, MYL3, MYLK3, NCOA1, NCOA2, NCOA5, NDUFB11, NEXN, NFATC1, NKX2-5, NOS2, NOX1, NPR2, NPR3, NR0B1, NR1I2, NR1I3, NR3C1, NR3C2, NRAP, NRG1, OMA1, OPA1, OPRD1, OPRK1, OPRL1, OPRM1, ORM1, ORM2, P2RY12, P4HA1, PAX3, PDCD1, PDE4A, PDE4B, PDE4C, PDE4D, PFN1, PGR, PIK3CA, PIK3CG, PIK3R1, PIM1, PLA2G1B, PLAT, PLAU, PLK1, PLN, PNPLA2, POMC, PPARA, PPARD, PPARG, PPARGC1A, PPP1CA, PPP1CC, PPP2CA, PPP2CB, PPP3CA, PRDM16, PRKCA, PRKCB, PRKCD, PSEN1, PSEN2, PTGER1, PTGER2, PTGER3, PTGER4, PTGFR, PTGIR, PTGIS, PTGS1, PTGS2, PTPN11, PVALB, RAF1, RARG, RBM20, RET, RHO, RICTOR, RORA, RPL3, RTTN, RXRA, RYR2, S100P, SAV1, SCNN1A, SCNN1B, SCNN1G, SDHA, SDHB, SDHC, SDHD, SEC14L3, SELENON, SELP, SERPINA1, SERPINC1, SERPINE1, SGCD, SHBG, SHOC2, SIGMAR1, SIRT7, SLC12A1, SLC12A2, SLC12A3, SLC12A5, SLC18A3, SLC22A5, SLC25A37, SLC25A4, SLC4A4, SLC8A1, SLC9A1, SLN, SMAD1, SMAD9, SMO, SOAT2, SPRY1, SRD5A1, SRD5A2, SRD5A3, SRF, STAT3, SULT2A1, SULT2B1, SUMO1, TAB2, TCAP, TEK, TFAM, TFPI, TGM3, TICAM1, TK2, TMPO, TNFRSF11B, TNFSF12, TNNC1, TNNI3, TNNT2, TOP2A, TOP2B, TP53, TPM1, TRIM13, TRIM63, TRPC6, TTR, TUBA1A, TUBA1B, TUBA1C, TUBA4A, TUBA8, TUBB, TUBB1, TUBB3, TUBB4A, TUBB4B, UGT3A1, UMOD, UQCR10, UQCRB, UQCRC1, UQCRC2, UQCRFS1, UQCRH, UQCRQ, UTS2, UTS2R, VCL, XBP1, XRCC1, YME1L1, YWHAE, ZC3H12A, ZFPM2
Column: peerj-08-10107-s004.xlsx-Sheet1-Unnamed_1
Caption: targets, was constructed based on the PPI data from STRING database. As listed in **Table S4**  PPI between VB-related targets and HF-related targets  Click here for additional data file

Genes (459): ABCC6, ABO, ACACB, ACE, ACSL4, ACTA1, ACTC1, ACTN2, ADCY2, ADCY5, ADH1C, ADRB1, AGT, AGTR1, AGTR2, AKR1C1, AKR1C2, AKR1C3, AKR1D1, ALDH2, ALOX5, ALPK3, ANKRD1, ANXA1, ANXA5, AOC1, AOC3, APCS, APLN, APLNR, APOA1, AQP1, AR, ARF1, ASIC1, ASIC2, ATP1A1, ATP1A2, ATP1A3, ATP2A2, ATP5F1A, ATP5F1B, ATP5F1C, ATP8B1, BAG3, BBC3, BDKRB1, BMPR2, CA1, CA12, CA14, CA2, CA3, CA4, CA7, CA9, CACNA1A, CACNA1B, CACNA1C, CACNA1D, CACNA1F, CACNA1G, CACNA1H, CACNA1I, CACNA1S, CACNA2D1, CACNA2D2, CACNA2D3, CACNB1, CACNB2, CACNB3, CACNB4, CACNG1, CAMK2A, CAMK2D, CASP3, CCKAR, CD1D, CD36, CD40LG, CDA, CDH13, CDK5RAP3, CDK9, CEL, CELF1, CES1, CHD1, CLCN2, CMA1, CNOT3, CNR1, CNR2, COMT, COX4I1, COX5A, COX5B, COX6A2, COX6B1, COX6C, COX7A1, COX7B, COX7C, COX8A, CR1, CR2, CRIP1, CRYAB, CSRP3, CTF1, CYC1, CYP11B2, CYP17A1, CYP19A1, CYP1A1, CYP1B1, CYP27B1, CYP2B6, CYP2C8, CYP2C9, CYTH2, DAG1, DES, DGKA, DICER1, DLAT, DMD, DSG2, DSP, E2F3, EDN1, EDNRA, EDNRB, EGFR, ERBB2, ERN1, ESR1, ESR2, ESRRA, ESRRG, ETFDH, EYA4, FABP3, FABP6, FECH, FGF1, FGF2, FGF4, FKBP1A, FKBP1B, FKTN, FLNA, FLNC, FOXC1, FOXO1, FOXP3, FXYD2, G6PD, GABRA1, GABRA2, GABRA3, GABRA4, GABRA5, GABRA6, GABRB1, GABRB2, GABRB3, GABRD, GABRE, GABRG1, GABRG2, GABRG3, GABRP, GABRQ, GABRR1, GAPDHS, GLA, GLB1, GLRA2, GLRA3, GNAQ, GNAS, GPR35, GRIN1, GRIN2A, GRIN2B, GRIN2C, GRIN2D, GRIN3A, GRIN3B, GRK2, GRK5, GSR, HAMP, HAND1, HAND2, HBA1, HBB, HCK, HDAC2, HDAC3, HEG1, HIBCH, HIF1A, HMGCR, HOPX, HS3ST3A1, HSD11B1, HSD17B1, HSD17B11, HSD3B1, HSD3B2, HSP90AB1, HSP90B1, IDUA, IGHMBP2, IL17A, IL1B, IL6ST, ILK, IMMT, IMPDH1, IMPDH2, ITGAL, ITGB1BP2, ITGB2, JPH2, KCNJ2, KCNJ4, KCNMA1, KLF2, LAMA4, LAMP2, LBH, LDB3, LEF1, LMNA, LPL, LRRC10, MAP3K5, MAPK1, MED1, METAP1, METAP2, MME, MT-ATP6, MT-ATP8, MT-CO1, MT-CO2, MT-CO3, MT-CYB, MTOR, MTTP, MYBPC3, MYH6, MYL3, MYLK3, NCOA1, NCOA2, NCOA5, NDUFB11, NEXN, NFATC1, NKX2-5, NOS2, NOX1, NOXO1, NPR2, NPR3, NR0B1, NR1H4, NR1I2, NR1I3, NR3C1, NR3C2, NRAP, NRG1, OMA1, OPA1, OPRD1, OPRK1, OPRL1, OPRM1, ORM1, ORM2, P2RY12, P4HA1, PAX3, PCDH7, PDCD1, PDE4A, PDE4B, PDE4C, PDE4D, PDK3, PFN1, PGR, PIK3CA, PIK3CG, PIK3R1, PIM1, PLA2G1B, PLAT, PLAU, PLK1, PLN, PNPLA2, POMC, PPARA, PPARD, PPARG, PPARGC1A, PPM1K, PPP1CA, PPP1CC, PPP2CA, PPP2CB, PPP3CA, PRDM16, PRKCA, PRKCB, PRKCD, PRLR, PSEN1, PSEN2, PTGER1, PTGER2, PTGER3, PTGER4, PTGFR, PTGIR, PTGIS, PTGR1, PTGS1, PTGS2, PTK6, PTPN11, PVALB, RAF1, RARG, RBM15, RBM20, RET, RHO, RICTOR, RORA, RPL3, RTTN, RXRA, RYR2, S100P, SAV1, SCNN1A, SCNN1B, SCNN1D, SCNN1G, SDHA, SDHB, SDHC, SDHD, SEC14L2, SEC14L3, SEC14L4, SELENON, SELP, SERPINA1, SERPINC1, SERPINE1, SFRP4, SGCD, SHBG, SHOC2, SIGMAR1, SIRT7, SLC12A1, SLC12A2, SLC12A3, SLC12A4, SLC12A5, SLC18A3, SLC22A5, SLC25A37, SLC25A4, SLC29A1, SLC4A4, SLC8A1, SLC8B1, SLC9A1, SLN, SMAD1, SMAD9, SMO, SOAT1, SOAT2, SPRY1, SRD5A1, SRD5A2, SRD5A3, SRF, STAT3, SULT2A1, SULT2B1, SUMO1, TAB2, TBX20, TCAP, TEK, TFAM, TFPI, TGM3, TICAM1, TK2, TMPO, TNFRSF11B, TNFSF12, TNNC1, TNNI3, TNNT2, TOP2A, TOP2B, TP53, TPM1, TRIM13, TRIM63, TRPC6, TTN, TTR, TUBA1A, TUBA1B, TUBA1C, TUBA3C, TUBA4A, TUBA8, TUBB, TUBB1, TUBB3, TUBB4A, TUBB4B, UGT3A1, UMOD, UQCR10, UQCRB, UQCRC1, UQCRC2, UQCRFS1, UQCRH, UQCRQ, UTS2, UTS2R, VCL, VDR, VKORC1, XBP1, XRCC1, YAP1, YME1L1, YWHAE, ZC3H12A, ZFPM2
Column: peerj-08-10107-s004.xlsx-Sheet1-Unnamed_5
Caption: targets, was constructed based on the PPI data from STRING database. As listed in **Table S4**  PPI between VB-related targets and HF-related targets  Click here for additional data file

Genes (11): ADCY2, ADCY5, ATP1A1, CACNA1C, CACNA1D, GNAS, MAPK1, PPP1CC, PPP2CA, PPP2CB, PRKCA
Column: peerj-08-10107-s006.xlsx-Sheet1-Unnamed_1
Caption: As shown in **Table S6**  Major potential hubs of in vivo ingredients of VB associated with adrenergic signalling in cardio-myocytes  Click here for additional data file

Genes (255): AADACL2, ABO, ACACB, ACE, ACSL4, ACTA1, ADCY2, ADCY5, ADH1C, AKR1C1, AKR1C2, AKR1C3, AKR1D1, ALDH2, ALOX5, ANXA1, ANXA5, APCS, AR, ARF1, ATP1A1, ATP5F1A, ATP5F1B, ATP5F1C, CA2, CACNA1A, CACNA1B, CACNA1C, CACNA1D, CACNA1F, CACNA1G, CACNA1H, CACNA1I, CACNA1S, CACNA2D1, CACNA2D2, CACNA2D3, CACNB1, CACNB2, CACNB3, CACNB4, CACNG1, CCKAR, CD1D, CDA, CEL, CES1, CHD1, CLCN2, CNR1, CNR2, COMT, COX4I1, COX5A, COX5B, COX6A2, COX6B1, COX6C, COX7A1, COX7B, COX7C, COX8A, CYC1, CYP11B2, CYP17A1, CYP19A1, CYP1A1, CYP1B1, CYP27B1, CYP2B6, CYP2C8, CYP2C9, CYTH2, DGKA, DLAT, ESR1, ESR2, ESRRA, ESRRG, ETFDH, FABP6, FECH, FGF1, FGF2, FGF4, FKBP1A, G6PD, GABRA1, GABRA2, GABRA3, GABRA4, GABRA5, GABRA6, GABRB1, GABRB2, GABRB3, GABRD, GABRE, GABRG1, GABRG2, GABRG3, GABRP, GABRQ, GABRR1, GAPDHS, GLRA2, GLRA3, GNAS, GRIN1, GRIN2A, GRIN2B, GRIN2C, GRIN2D, GRIN3A, GRIN3B, GSR, HCK, HDAC2, HIBCH, HIF1A, HMGCR, HS3ST3A1, HSD11B1, HSD17B1, HSD17B11, HSD3B1, HSD3B2, HSP90AB1, HSP90B1, IL1B, IMPDH1, IMPDH2, ITGAL, ITGB2, KCNMA1, LPL, MAPK1, MED1, METAP1, METAP2, MME, MT-CO1, MT-CO2, MT-CO3, MT-CYB, MTOR, MTTP, NCOA1, NCOA2, NCOA5, NOS2, NOXO1, NR0B1, NR1H4, NR1I2, NR1I3, NR3C1, NR3C2, OPRD1, OPRK1, OPRL1, OPRM1, ORM1, ORM2, P2RY12, PDE4A, PDE4B, PDE4C, PDE4D, PDK3, PFN1, PGR, PIK3CA, PIK3CG, PIK3R1, PIM1, PLA2G1B, PLAT, PLK1, POMC, PPARA, PPARD, PPARG, PPP1CC, PPP2CA, PPP2CB, PRKCA, PRKCB, PRKCD, PRLR, PTGER1, PTGER2, PTGER3, PTGER4, PTGFR, PTGIR, PTGIS, PTGR1, PTGR2, PTGS1, PTGS2, RARG, RHO, RORA, RPL3, RXRA, S100P, SDHA, SDHB, SDHC, SDHD, SEC14L2, SEC14L3, SEC14L4, SERPINA1, SERPINE1, SHBG, SIGMAR1, SLC25A4, SLC29A1, SMO, SOAT1, SOAT2, SRD5A1, SRD5A2, SRD5A3, STK17B, SULT2A1, SULT2B1, TGM3, TOP2A, TOP2B, TRIM13, TUBA1A, TUBA1B, TUBA1C, TUBA3C, TUBA4A, TUBA8, TUBB, TUBB1, TUBB3, TUBB4A, TUBB4B, UGT3A1, UQCR10, UQCRB, UQCRC1, UQCRC2, UQCRFS1, UQCRH, UQCRQ, VDR, VKORC1, YWHAE
Column: peerj-08-10107-s002.xlsx-Sheet1-Unnamed_7; peerj-08-10107-s002.xlsx-Sheet1-Unnamed_9
Caption: As shown in **Table S2**  Potential targets of In vivo ingredients of VB  Click here for additional data file

Paper: PMC7605218
